Paper: PMC12141848
Source: Rummagene, which extracts columns of genes from supplementary tables. Genes are given as human symbols even where the study used another organism, and not in the table's order.

Column: mmc1.docx-2-Gene
Genes (5): GAPDH JAG2 ACAN COL2A1 SOX9
